Source: Rummagene, which extracts columns of genes from supplementary tables. Genes are given as human symbols even where the study used another organism, and not in the table's order.

Genes (5): C3 CD46 CFH CFI THBD
Column: nihms879774.nxml--Gene
Caption: pathogenic variants are summarized in Table 3 and variants of uncertain clinical significance in **Table 4**  Variants of Uncertain Clinical SignificanceCD46CFHCFIC3THBD

Paper: PMC5716882
